Paper: PMC4476294
Source: Rummagene, which extracts columns of genes from supplementary tables. Genes are given as human symbols even where the study used another organism, and not in the table's order.

Column: v1.xml-Table_1-Gene_symbol
Genes (15): CDH1 ECM1 EIF1B FXR1 HTR2B ID2 LMCD1 LTA4H MRPS21 MTUS1 RAB31 RBM23 ROBO1 SAP130 SATB1
